Paper: PMC1904458 (part 2 of 2)
Gene lists read by software from the paper's tables and supplementary files (Rummagene). Names were converted to human gene symbols, whatever the organism studied; row order is not kept.

Column: 1471-2105-8-174-S10.txt--m_107
Genes (1054): AADAT AARS1 ABCA5 ABCB6 ABCB9 ABCG4 ABHD8 ABR ACADS ACADVL ACAP3 ACHE ACTC1 ACTL6A ACTN4 ACVR1 ACYP2 ADAM11 ADAM12 ADAMTS4 ADAP1 ADGRA2 ADGRB3 ADGRL1 ADIPOR1 ADM ADORA1 ADPGK AFG2A AGAP3 AGFG1 AGO1 AGTRAP AHSA1 AKAP6 AKT2 AKT3 ALDH1A2 AMFR ANGPTL1 ANGPTL3 ANK1 ANK3 ANKFY1 ANKRD10 ANKRD37 ANO2 ANP32A AP1M1 AP2S1 AP4M1 APBA2 APEH API5 AQP3 AREL1 ARF1 ARF5 ARHGAP22 ARHGDIA ARHGEF2 ARHGEF3 ARID3B ARID4B ARL2BP ARL6IP6 ARL8A ARL8B ARRDC1 ASCL1 ASIC2 ASIC4 ASIP ASTN2 ATN1 ATOX1 ATP1A1 ATP1A3 ATP1B2 ATP2A1 ATP2A2 ATP2B2 ATP6V0A1 ATP6V0A2 ATP6V0D1 ATXN1 ATXN2L ATXN7L2 ATXN7L3 AVP AXL B3GAT2 B4GALNT2 B4GALT1 B4GALT2 BAHD1 BAP1 BARHL1 BARX1 BCAM BCL11B BCL2 BCL2L11 BDH2 BEST2 BHLHE40 BIRC5 BLCAP BNIP2 BOD1L1 BRI3 BRPF1 BST1 BTBD2 BTG1 BTG2 BZW2 C1QL1 C1QL2 C1QTNF4 C2CD2L CA12 CA7 CACNA1E CACNA1G CACNA2D2 CACNB4 CADM4 CADPS2 CALB1 CALR CALU CALY CAMK2B CAMK2D CAMK2G CAMKV CAMTA2 CAP1 CAPN10 CARM1 CASC3 CASP2 CASQ1 CAV2 CAVIN1 CBFB CBX1 CCAR2 CCK CCL20 CCNB1 CCNC CCND1 CCNE2 CD37 CD38 CD63 CD69 CD9 CDC40 CDC42BPB CDCA4 CDH1 CDH11 CDK13 CDK17 CDK19 CDKN2A CDKN2D CDS2 CEBPG CELF3 CEP44 CERS2 CETN3 CHCHD1 CHD9 CHRNA3 CHRNB2 CHST11 CIB2 CIC CITED2 CLDN11 CLIP1 CLK2 CLPTM1 CLPX CLSTN3 CMTM8 CNGB1 CNOT12 CNOT7 CNOT8 CNTFR CNTN4 COBLL1 COG8 COL1A1 COL1A2 COL4A1 COX6A1 CPA6 CPEB1 CPEB2 CPEB4 CPNE2 CPNE4 CPSF6 CREB3L1 CRISPLD2 CRYAB CRYBB2 CRYL1 CS CSF1 CSK CSN2 CSNK1G2 CSPG4 CSRNP1 CSTF3 CTBP1 CTDSP1 CTDSPL CTF1 CTNND1 CTNS CTSK CUEDC1 CUL1 CX3CL1 CXCL3 CXXC4 CYB561D1 CYGB CYP26B1 CYP2S1 CYP4A11 CYTH1 CYTH2 CYTH3 DAB2IP DAG1 DARS1 DAZAP1 DCHS1 DDIT4 DDX27 DEDD DEDD2 DEK DEPDC1 DES DFFB DGKB DGKQ DGUOK DHX15 DIRAS1 DKK3 DLG5 DLGAP4 DLK1 DLX2 DMRTA2 DNAJA1 DNAJB2 DNAJB5 DNAJC6 DNM1 DNMT3B DOCK4 DPYD DR1 DTX3 DUSP8 DYRK1B E2F1 EBF3 ECPAS EDEM1 EDIL3 EEF1A2 EEF1E1 EFNB2 EGLN1 EGR4 EI24 EIF2S1 EIF4G3 ELAVL2 ELAVL3 ELMO1 EMILIN3 EML2 EN2 ENG ENSA EPC2 EPHA2 EPHA8 EPHB1 EPHB6 EPN2 EPN3 ERBIN ERCC1 EREG ERI3 ERLIN2 ERMN ERP44 ESCO2 ESM1 ESPN ETS1 EWSR1 EXOC5 EXOSC10 F2RL2 FA2H FAM13A FAM13C FAM3C FAR1 FBF1 FBN1 FBRS FBXO30 FBXO33 FBXO34 FCHO2 FCHSD2 FEZF2 FGD6 FGF18 FGF19 FGF7 FGFR2 FHIP2B FKBP4 FKBP8 FLRT3 FNDC4 FOS FOSL2 FOXA3 FOXG1 FOXJ1 FOXO1 FPGS FRAS1 FRK FRMD4A FSCN1 FSTL3 FUBP1 FURIN FUT7 FXR1 FZD7 G2E3 GABRA1 GABRG1 GABRP GADD45B GADD45G GALC GALNT3 GALNT7 GAS6 GATA2 GATA3 GCDH GDF6 GEM GET3 GFPT2 GGA3 GGNBP2 GGT7 GIT1 GIT2 GJB2 GLRB GLS GLUL GNA12 GNAI2 GNB2 GNB3 GOLGA2 GOPC GPC1 GPHN GPR153 GPR37 GPR83 GRB10 GRIA2 GRIN3A GULP1 GYS1 HAND1 HAND2 HAP1 HAPLN4 HAS3 HCN2 HCN3 HDAC11 HECW2 HERC2 HERPUD1 HEYL HGF HHIPL1 HIF1A HIF3A HIPK1 HIVEP2 HLF HMGN3 HNF1A HNF1B HNRNPA2B1 HNRNPK HNRNPUL1 HOMER1 HOXA1 HOXA10 HOXA11 HOXA5 HOXD3 HPCAL4 HSPB6 HSPD1 HSPG2 HTR2A HYOU1 ID2 IFIH1 IGF2 IGFBP2 IGFBP3 IGFBPL1 IGSF8 IL10 IL11 IL24 IL6R IL9 ILF3 ILK IMPDH1 IP6K1 IQSEC3 IRX5 ISL2 ISLR ITGAV ITPKC JAG2 JARID2 KBTBD2 KCNAB2 KCNE3 KCNH2 KCNK1 KCNQ2 KCTD10 KCTD13 KCTD15 KDELR1 KDM6B KIF18A KIF1B KIF26A KIF2A KIF3B KLF16 KLHDC2 KLHL2 KLHL5 KLK10 KMT2A KMT2C KMT5C KPNA3 KPNA4 KPNB1 KRIT1 KRT34 LAG3 LAMA2 LAP3 LAPTM5 LASP1 LBR LEF1 LENG8 LHFPL2 LHX2 LIMD1 LIMK1 LIMK2 LIN28A LIN7C LINGO1 LIPE LLGL2 LMO1 LMTK1 LRBA LRIG1 LRIG3 LRP1 LRP1B LRP6 LRRC18 LRRC20 LRRC7 LRRN1 LUM LYPLA2 LYVE1 MACROH2A2 MAGI1 MAML1 MAN1B1 MANEA MAP1B MAP2K4 MAP3K14 MAPK10 MAPK6 MAPK8 MAPK8IP1 MAPRE3 MARCKSL1 MARK3 MARVELD2 MAT2A MATN1 MAX MAZ MBD6 MBNL1 MDK MED21 MEF2D MEGF8 METAP1 METAP2 MGAT1 MGAT2 MGAT4B MGAT5B MICAL2 MIDN MINK1 MIPOL1 MLEC MLH3 MMP2 MMP24 MMP3 MRE11 MSI1 MSI2 MSTN MTA1 MTAP MTHFR MTMR4 MTUS1 MVD MYF5 MYH14 MYLK2 MYO15B MYOD1 MYOZ1 MYT1 NACC1 NAV3 NBEA NCDN NCK1 NCKAP1 NCLN NCOA5 NCOA6 NCOA7 NCOR2 NDEL1 NECAB1 NECTIN4 NEDD1 NEFM NEK1 NEO1 NES NET1 NEUROD1 NEUROD2 NEUROD6 NEUROG2 NFATC3 NFIB NFIX NFX1 NFYC NGFR NGLY1 NHERF1 NHERF4 NHLH1 NHLH2 NKX2-1 NLGN2 NLRP14 NMD3 NMU NPRL2 NR2F2 NR4A2 NR5A1 NR6A1 NRGN NRIP3 NRP2 NSMF NTRK1 NTSR1 NUCB1 NUMBL NUP153 NUP188 OAZ2 OLFM2 OMG OPRD1 ORC5 ORMDL3 OSBPL8 OSR1 OSTM1 P2RX1 PA2G4 PAK1 PALM PALM2AKAP2 PALS1 PATZ1 PAX9 PBX1 PCMT1 PCNT PDCD10 PDE3A PDE4D PDK2 PDLIM7 PDS5B PEA15 PENK PEX11B PFN1 PFN4 PGM2L1 PHC2 PHF12 PHF19 PHF2 PHLDB1 PHOX2B PHTF1 PHTF2 PHYHIP PHYHIPL PI15 PIAS3 PIAS4 PIK3R3 PIP4K2C PIP5K1A PITPNM2 PITX1 PLAGL2 PLD3 PLEK PLEKHF2 PLK3 PLTP PMEPA1 PNN PNPLA2 PODN PODXL2 POGZ POLE3 POLE4 POLK POLR2A POU2F3 PPFIA3 PPP1CB PPP1R15B PPP1R1B PPP1R3B PPP2R3A PPP3CB PPP3CC PPP5C PRCC PREP PRIMA1 PRKACA PRKAG2 PRPF39 PRRG2 PSIP1 PSKH1 PSMD11 PSME3 PTBP1 PTBP2 PTBP3 PTGES2 PTGFR PTGFRN PTH1R PTHLH PTP4A1 PTP4A2 PTPA PTPN12 PTPRN PTPRT PTTG1 PUM1 PXN RAB1A RAB21 RAB22A RAB27A RAB3A RAB5B RAB5C RAB6A RAB6B RAC3 RAD23A RAD51D RAF1 RALGPS1 RAMP3 RAP1A RAP1GDS1 RAPGEF1 RAPGEFL1 RARA RASGEF1C RBM15 RBM38 RBM39 RBPMS2 RCHY1 RDH10 RELT RER1 REV1 REV3L RFNG RFX1 RFX4 RGP1 RGS13 RGS18 RGS9 RHBDF1 RHCG RHEB RHOBTB1 RHOH RHOV RIMS4 RNF103 RNF11 RNF111 RNF126 RNF13 RNF38 RNF44 RORA RPH3A RPL22 RRS1 RUSC1 RYK RYR1 SAMD10 SCN4B SCP2 SCRN3 SCT SDC3 SDC4 SDK1 SEC14L2 SEC22B SEC24D SEC61A1 SECISBP2 SEMA3E SEMA6C SEMA7A SEPTIN1 SEPTIN11 SERPINB2 SF3B3 SGSM2 SH3BP4 SH3GL3 SH3TC1 SHB SHC1 SIAH1 SIN3A SIX5 SKI SLAMF1 SLAMF7 SLAMF8 SLBP SLC12A5 SLC13A2 SLC13A4 SLC17A6 SLC22A15 SLC25A13 SLC25A22 SLC25A24 SLC2A1 SLC2A3 SLC2A4 SLC30A3 SLC38A3 SLC43A2 SLC4A2 SLC6A11 SLC6A6 SLC71A1 SLC7A10 SLC9A1 SLMAP SMARCA4 SMARCC2 SMARCD2 SMPD3 SMTN SMYD1 SMYD5 SNCB SNCG SNX11 SNX25 SNX27 SOCS3 SOCS7 SOD3 SOX6 SOX7 SOX9 SP2 SP3 SP8 SPARCL1 SPATA2 SPC25 SPI1 SPOCK3 SPOP SPTB SRC SRPK2 SRSF1 SSH2 ST3GAL3 STAC3 STAG1 STARD3NL STAT5B STAT6 STAU1 STC1 STC2 STIM1 STIM2 STK16 STK4 STOML1 STRA6 STRBP STRN4 STX16 STX1A STXBP1 STXBP3 STYK1 SUPT16H SUPT4H1 SUPT6H SUSD2 SUSD6 SYNCRIP SYNPR SYT1 TAC4 TAF15 TAF4 TAL1 TAOK2 TAT TBC1D15 TBCD TCEA2 TEAD2 TENT2 TENT4B TFAP2B TFCP2L1 TGM6 TGOLN2 THAP12 THBS1 THOC3 THTPA TLK1 TLNRD1 TMED1 TMED5 TMEFF1 TMEM25 TMEM42 TMIE TMOD3 TMSB10 TMX1 TNFAIP1 TNFRSF18 TOP2B TOR1A TOX3 TP53 TP53BP1 TP53BP2 TP53INP1 TPBG TPP1 TRAPPC10 TRAPPC6B TRIM23 TRIM3 TRIM32 TRIM42 TRPC1 TTC5 TTC7B TTYH1 TTYH3 TXNIP UBC UBE2E3 UBE2J2 UBE2M UBE2R2 UBTF UGDH ULK3 UNC50 UNC5A UPF1 UPF2 UPK1A USF2 USH1G USP1 USP10 USP2 USP21 USP22 USP34 USP5 VAMP3 VANGL2 VAPB VASP VAT1 VAV2 VAV3 VCAN VDAC1 VEGFC VEZF1 VPS26A VTI1B VTN WASF2 WASF3 WASL WDR26 WDR37 WDR47 WDTC1 WIF1 WNT3A WRNIP1 WT1 XPO1 YBX3 YME1L1 YY1 ZBP1 ZBTB18 ZBTB26 ZBTB5 ZBTB6 ZCCHC7 ZDHHC21 ZDHHC5 ZEB2 ZFHX2 ZFHX3 ZFYVE16 ZIC1 ZKSCAN1 ZMIZ1 ZNF207 ZNF212 ZNF281 ZNF354B ZNF385B ZNF423 ZNF513 ZNF558 ZNF644 ZNF655 ZNRF1 ZSCAN12 ZSWIM4

Column: 1471-2105-8-174-S8.txt--AAAATA
Caption: identified by the two methods are available in the supplementary material [see Additional files **8**]  Additional file 8List of 6-mers displaying conserved overrepresentation in 3' UTRs. As in additional file 1  Click here for file
Genes (985): AADAT ABCA1 ABCE1 ABCG4 ABHD14B ABHD17C ABHD8 ACAP3 ACIN1 ACRV1 ACTR3 ADAM12 ADAMTS4 ADCY4 ADGRB3 ADGRL1 ADM ADORA2B AEBP2 AFAP1 AGO1 AHCTF1 AHCYL2 AKAP9 AKT2 ALAS1 ALKAL2 AMPD2 AMPD3 ANGPT2 ANK1 ANKFY1 ANKLE2 ANKRD11 ANKRD13A ANO4 ANP32A AP1S3 AP2A2 AP2S1 AP3B2 APPBP2 AREG ARHGAP33 ARHGAP44 ARHGEF11 ARID4B ARL8A ARPP19 ASIC4 ASPNAT ATAD5 ATF2 ATG16L1 ATG4D ATOSB ATP1A1 ATP1B1 ATP2A2 ATP2B2 ATP5F1E ATP8B3 ATXN2L ATXN7L3 AVP AXL B3GALT2 B3GAT1 B4GALNT2 B4GALT1 BACH2 BANP BAP1 BARHL1 BCAP29 BCAR3 BCAT2 BCL11B BCL2 BCL2L13 BCL2L2 BCL6B BCL7C BEST2 BLCAP BMAL1 BMI1 BMP6 BNIP2 BOD1L1 BOLA3 BRINP1 BSN BTC BTF3 BTG1 BTG2 C1QL2 C9orf72 C9orf78 CA1 CA12 CACNA1C CACNA1E CACNA1G CACNB4 CADM3 CADM4 CALB1 CALU CAMK1 CAMK2B CAMK2G CAMSAP2 CAMTA2 CANX CAP1 CAPG CAPN2 CASC3 CASP3 CBFB CBLL1 CBLN4 CBX8 CC2D2A CCAR1 CCDC126 CCDC97 CCL20 CCN1 CCNC CCND1 CCNE2 CD276 CD63 CD9 CDC25B CDC42SE2 CDC73 CDCA7L CDH11 CDH3 CDK13 CDK17 CDK19 CDK2 CDK4 CDKN2AIP CDON CEP170B CEP70 CEP83 CES3 CFL2 CHCHD4 CHD3 CHST12 CHTF8 CHURC1-FNTB CIB2 CIC CIRBP CITED2 CLDN12 CLINT1 CLK2 CLPTM1 CLTC CMTM8 CNGB1 CNOT12 CNOT6 CNTFR CNTN4 CNTN6 COA3 COL12A1 COL1A1 COL5A3 COX6A1 CPEB2 CPEB4 CPNE4 CPSF6 CRCT1 CRMP1 CRY1 CRYBA2 CSDE1 CSF1 CSF3 CSN2 CSRNP1 CTBP1 CTDNEP1 CTDSP1 CTDSPL CTNNB1 CTNND1 CTRC CXCL3 CXCR5 CYB561 CYP20A1 CYP24A1 CYP26B1 CYTH1 CYTH2 CYTH3 DAGLB DAZAP1 DCAF10 DCAF6 DCHS1 DDC DDIT4 DDX25 DDX42 DEK DENND6A DEPDC5 DGKB DGKZ DHDDS DHRS9 DHX15 DIRAS1 DLG4 DLX2 DLX5 DMAP1 DNAAF6 DNAJA1 DNAJB1 DNAJB5 DNAJB9 DNAJC10 DNAJC13 DNAJC16 DNM1 DNMT1 DNMT3B DOCK7 DPT DPYD DPYSL2 DR1 DTX3 DUSP2 DUSP8 DYRK1B E2F1 EBF3 ECM2 EDC4 EDEM1 EDIL3 EDN2 EEF1A2 EEIG1 EFNA1 EFNB2 EI24 EIF1 EIF4E3 EIF4ENIF1 EIF4G2 EIF5A ELAVL2 ELAVL3 ELMO1 ELMO2 ELOVL1 EMC7 EML2 EN1 EN2 ENTPD2 EPB41 EPC2 EPHA7 EPHA8 EPHB1 EPHB6 EPN1 EPN2 EPYC ERBIN ERG28 ERI3 ESCO2 ESYT2 ETFB ETS1 EWSR1 EXOG EXOSC2 EYA1 EZH2 F3 FAM117A FAM120A FAM13A FAM167A FAM169A FAM8A1 FAR1 FBN1 FBRS FBXL19 FBXO25 FBXO30 FBXO34 FBXO8 FBXW5 FBXW7 FCHO2 FDPS FDX1 FERMT1 FEZ1 FEZF2 FGFR1 FGFR2 FHIP1B FHL3 FLRT3 FLT1 FOXO1 FPGS FRMD4A FSCN1 FUBP1 FURIN FZD7 GABARAP GABRA1 GABRA2 GADD45A GALNT7 GAS6 GATAD2B GCK GCLC GDF1 GFOD2 GID4 GIT1 GLIS1 GLTPD2 GNA12 GNPDA2 GOLM2 GP9 GPBP1 GPCPD1 GPD2 GPHN GPR22 GPR83 GPS2 GRAMD1B GRB10 GRB2 GRM3 GSC GSE1 HACD3 HADHB HAND1 HAND2 HAS3 HBP1 HCN2 HDIP1 HECTD1 HHIPL1 HID1 HIF1A HIPK1 HIVEP2 HMGB2 HMGXB4 HNRNPAB HNRNPF HNRNPH1 HNRNPL HOMER1 HOMER3 HOXA3 HOXB5 HOXB6 HOXD3 HOXD8 HPGD HPN HS3ST1 HTT HYAL1 IARS1 ID2 ID3 IDH3B IGDCC4 IGF1R IGF2 IGFBP2 IGFBP3 IGFBP4 IL10 IL11 IL17A IL2 IL23A IL25 ILF3 IMPDH1 INHBE INKA1 INTS15 INTS6 INTS8 IP6K1 IPO11 IRF1 IRX2 IRX4 IRX5 ISL2 ISLR ITGA9 ITGAV ITPKA IVNS1ABP JAG2 JARID2 JOSD2 KAT6B KCNC4 KCNH2 KCNK1 KCNK3 KCNS3 KDELR1 KDM6B KHDRBS2 KIAA0753 KIF18A KIF26A KIF3B KIF7 KLF15 KLHL2 KMT2A KMT2C KMT5A KPNA3 KPNA4 KPNB1 KRT12 L3HYPDH LACTB2 LAMP1 LARGE2 LBR LDB3 LENG8 LEO1 LHX2 LHX8 LIN28A LIN54 LIN7C LINGO1 LIPE LLGL2 LMO1 LPCAT1 LRIG3 LRP1 LRP1B LRP6 LRRC7 LRRN1 LRRTM3 LSM14B LYPLA1 MAMSTR MANEA MAP1LC3A MAP7D1 MAPK10 MAPK3 MAPRE3 MARCHF9 MARK3 MAZ MBD6 MBNL1 MBTPS1 MCM2 MED10 MEDAG MEF2C MEIS2 METAP1 METAP2 MFSD2A MGAT4B MIER1 MIER2 MIER3 MIF4GD MLLT3 MMP16 MMP21 MMS22L MPHOSPH10 MSANTD2 MSANTD3 MSH4 MSTN MTFMT MTHFR MTMR4 MTREX MTUS2 MYCN MYF5 MYH10 MYL7 MYNN MYO5A MYOM2 MYSM1 NAA15 NAB2 NACC1 NAMPT NAP1L1 NCDN NCKAP1 NCMAP NDST2 NDUFS2 NECAB3 NEFM NEMF NEUROD1 NFATC2IP NFIL3 NFYC NGFR NHLH2 NIPSNAP2 NOAZFP NOS2 NPY NR2F2 NR6A1 NRBP1 NRGN NRIP3 NSG2 NSMCE4A NUDCD3 NUDT4 NUMBL NUP188 NYAP1 OAZ2 ODAD3 OGDH OLFM1 OLFM3 OSBPL3 OSBPL8 OSER1 OTUD4 OTX2 OXSR1 P4HA2 PA2G4 PAK1 PALM PAM PAN3 PARP16 PAX9 PBRM1 PCF11 PCGF3 PCLAF PCMT1 PDCD10 PDGFC PDS5B PEDS1-UBE2V1 PELI1 PEX5 PFKFB3 PGAM2 PHACTR3 PHAF1 PHC3 PHF12 PHF19 PHOX2A PHYHIPL PI15 PI4K2B PI4KB PIANP PIAS3 PIK3CB PIPOX PITX1 PITX2 PLAGL2 PLBD2 PLCB2 PLEKHA3 PLEKHA5 PLEKHH3 PLK2 PLK3 PMF1 PNN POGZ POLK POR POU2F3 PPA2 PPARG PPFIA3 PPIF PPM1D PPM1G PPP1R17 PPP1R26 PPP1R37 PPP3CA PPP3CB PPP3CC PPP4R3A PPP5C PPP6C PRELID3B PRG4 PRKAG2 PRKCD PRMT1 PROK2 PRRC2C PRRG2 PRRX2 PTBP1 PTBP2 PTBP3 PTHLH PTPN12 PTPN6 PUM1 PUM2 QDPR R3HDM2 RAB11A RAB14 RAB1A RAB35 RAB3A RAB5C RAC3 RAD54B RALGPS1 RANBP9 RAP1A RARA RASA3 RB1 RBBP6 RBM15 RBM5 RBMS1 RBPMS2 RDH12 RELCH REM2 RER1 REV1 REV3L RFX4 RGS10 RGS3 RHOA RIC8B RIMS4 RIN2 RIPOR1 RIT1 RNF10 RNF181 RNF214 RNF220 RNF38 RNF44 RNH1 RPL27A RPL35 RPRD2 RPS3 RPS6KA5 RRP8 RRP9 RSF1 RTN4 RUNDC3B RUSC2 RYBP SAR1B SAV1 SAXO6 SCAF1 SCP2 SCRN1 SCYL2 SCYL3 SDC3 SDC4 SDK1 SEC24B SEC24D SEMA4C SEMA6C SEMA6D SEMA7A SEPTIN8 SERBP1 SERINC4 SERPINE2 SERPINF2 SERTAD3 SETD5 SEZ6L2 SGCE SGPL1 SH2B3 SH2D3C SH3BP4 SH3GL3 SHC1 SIGLEC1 SIGMAR1 SIK2 SIKE1 SIN3A SIPA1L2 SIRT1 SIRT2 SKI SLBP SLC12A5 SLC12A9 SLC13A4 SLC16A11 SLC16A3 SLC20A2 SLC22A17 SLC25A12 SLC25A26 SLC25A42 SLC26A3 SLC2A1 SLC2A10 SLC2A4 SLC31A2 SLC34A1 SLC38A12 SLC39A1 SLC43A2 SLC4A2 SLC50A1 SLC67A1 SLC6A9 SLC71A1 SLC7A10 SLC7A8 SLC7A9 SLCO4C1 SMAD1 SMAD6 SMAP2 SMARCA4 SMARCAD1 SMARCB1 SMG5 SMG7 SMOC1 SMOX SNAI1 SNAPC1 SNRK SNX14 SNX16 SNX25 SNX27 SOX9 SP3 SP6 SPATA2 SPATA21 SPDYA SPI1 SPOCK3 SPRED1 SPRY1 SPSB4 SRSF1 SRSF5 SSH2 SSR1 ST18 ST3GAL2 ST6GALNAC6 STC2 STK40 STMN1 STOX2 STRADB STX1A SUMO1 SURF4 SUZ12 SYNCRIP SYNPR SYPL1 SYT2 SZT2 TADA1 TAF1C TAF4 TAF5L TAGLN TAGLN2 TAOK2 TARDBP TASOR2 TBC1D19 TBC1D30 TBCEL TBKBP1 TBX2 TCF12 TDG TENT2 TFAP2A TGFB3 THAP11 THAP2 THSD7B TIA1 TICRR TLCD1 TLK1 TLN1 TLN2 TMED9 TMEM115 TMEM121 TMEM130 TMEM143 TMEM168 TMEM169 TMEM18 TMEM259 TMEM39B TMEM40 TMEM59L TMEM86A TMEM91 TMEM9B TMOD2 TNC TNFRSF1A TNPO2 TOGARAM1 TOR1A TOR3A TP53 TP53BP1 TP53INP1 TPD52L2 TPM3 TRAIP TRAK2 TRAM1 TRAPPC13 TRAPPC14 TRAPPC3 TRAPPC4 TRHDE TRIB2 TRIM46 TRMT1 TRPC1 TRPC4AP TRPM7 TSEN54 TSNAX TSNAXIP1 TSPAN9 TTC14 TTF2 TTYH1 TTYH3 TXN UBAP1 UBE2D1 UBE2E3 UBE2L6 UBE2W UBTF UGDH UNC50 UNC5A UNC79 UNK UPF2 USH1G USP1 USP21 USP33 USP45 VAMP3 VANGL1 VAPB VASP VAT1 VCAM1 VCAN VHL VIM VPS54 VSIG2 VSNL1 VTI1B VTN WASF2 WASL WDR47 WDTC1 WIF1 WNK1 WRNIP1 XPO6 XRN2 YBX1 YBX3 YEATS4 YWHAE YY1 ZBTB18 ZBTB49 ZC3H4 ZCCHC24 ZDHHC5 ZEB2 ZFP36L1 ZFYVE16 ZMPSTE24 ZMYM4 ZMYND11 ZNF281 ZNF354B ZNF423 ZNF48 ZNF513 ZNF558 ZNF606 ZNF644 ZNF768 ZNF785 ZNF800 ZNFX1

Column: 1471-2105-8-174-S8.txt--m_73
Genes (830): AADAT ABCA1 ABCE1 ABCG4 ABHD8 ACAP3 ACIN1 ACRV1 ACTR3 ADAM12 ADAMTS4 ADCY4 ADGRB3 ADGRL1 ADM ADORA2B AEBP2 AGO1 AKAP9 AKT2 ALAS1 AMPD2 AMPD3 ANGPT2 ANK1 ANKFY1 ANKRD11 ANKRD13A ANO4 ANP32A AP1S3 AP2A2 AP2S1 AP4M1 APPBP2 AREG ARF1 ARHGEF11 ARID4B ARL6IP6 ARL8A ASIC4 ATF2 ATOSB ATP1A1 ATP1B1 ATP2A2 ATP2B2 ATP5F1E ATP6V0A2 ATP8B3 ATXN2L ATXN7L3 AVP AXL B3GALT2 B3GAT1 B4GALNT2 B4GALT1 BACH2 BANP BAP1 BARHL1 BAZ1A BCAP29 BCAR3 BCAT2 BCKDHA BCL11B BCL2 BCL2L13 BCL2L2 BCL6B BEST2 BGLAP BHLHE22 BLCAP BMAL1 BMP6 BNIP2 BOD1L1 BRPF1 BSN BTC BTF3 BTG1 BTG2 C1QL2 CA1 CA12 CACNA1C CACNA1E CACNA1G CACNB4 CADM3 CADM4 CALB1 CALU CAMK1 CAMK2B CAMK2G CAMKV CAMTA2 CANX CAP1 CAPG CAPN2 CASC3 CASP3 CBFB CBLL1 CBLN4 CBX8 CCAR1 CCL20 CCN1 CCNC CCND1 CCNE2 CD63 CD9 CDC25B CDC42SE2 CDH11 CDH3 CDK13 CDK17 CDK19 CDK2 CDK4 CDON CEP170B CEP44 CFL2 CHD3 CHST11 CHST12 CIB2 CIC CIRBP CITED2 CLDN12 CLK2 CLPTM1 CLTC CMTM8 CNGB1 CNOT12 CNOT7 CNTFR CNTN4 CNTN6 COL12A1 COL1A1 COX6A1 CPEB1 CPEB2 CPEB4 CPNE4 CPSF6 CREB3L1 CRMP1 CRY1 CRYBA2 CSF1 CSF3 CSN2 CSRNP1 CTBP1 CTDNEP1 CTDSP1 CTDSPL CTNNB1 CTNND1 CTRC CXCL3 CXCR5 CYB561 CYP20A1 CYP24A1 CYP26B1 CYP7A1 CYTH1 CYTH2 CYTH3 DAG1 DAZAP1 DCAF10 DCAF6 DCHS1 DDC DDIT4 DDX25 DDX42 DEK DENND2B DEPDC5 DGKB DGKZ DHDDS DHRS9 DHX15 DHX30 DIRAS1 DLG4 DLX2 DLX5 DMAP1 DNAJA1 DNAJB1 DNAJB5 DNAJB9 DNAJC10 DNAJC13 DNM1 DNMT1 DNMT3B DOCK7 DPT DPYD DPYSL2 DR1 DTX3 DUSP2 DUSP8 DYRK1B E2F1 EBF3 ECM2 EDEM1 EDIL3 EDN2 EEF1A2 EFNA1 EFNB2 EI24 EIF4E3 EIF4ENIF1 EIF4G2 EIF5A ELAVL2 ELAVL3 ELMO1 ELMO2 ELOVL1 EML2 EN1 EN2 ENTPD2 EPB41 EPC2 EPHA7 EPHA8 EPHB1 EPHB4 EPHB6 EPN2 EPYC ERBIN ERI3 ESCO2 ETFB ETS1 EVI2B EWSR1 EXOG EXOSC2 EYA1 EZH2 F3 FAM13A FAM8A1 FAR1 FBN1 FBRS FBXO25 FBXO30 FBXO34 FBXO8 FBXW5 FBXW7 FCHO2 FDPS FDX1 FEZ1 FEZF2 FGF19 FGFR1 FGFR2 FHL3 FLRT3 FLT1 FNTB FOXO1 FPGS FRMD4A FSCN1 FUBP1 FURIN FZD7 GABARAP GABRA1 GABRA2 GADD45A GALNT7 GAS6 GCK GCLC GIT1 GLIS1 GNA12 GNPDA2 GP9 GPD2 GPHN GPR22 GPR83 GRB10 GRB2 GRIN3A GRM3 GSC HADHB HAND1 HAND2 HAS3 HBP1 HCN2 HECTD1 HHIPL1 HIF1A HIPK1 HIVEP2 HMGB2 HMGXB4 HNF1B HNRNPAB HNRNPF HNRNPH1 HNRNPL HOMER1 HOXA3 HOXB5 HOXB6 HOXB7 HOXD3 HOXD8 HPGD HPN HS3ST1 HTT HYAL1 IARS1 ID2 ID3 IDH3B IGF1R IGF2 IGFBP2 IGFBP3 IGFBP4 IL10 IL11 IL13 IL17A IL2 IL23A IL24 IL25 IL5 IL9 ILF3 IMPDH1 INHBE INPP5J IP6K1 IPO11 IRF1 IRX2 IRX4 IRX5 ISL2 ISLR ITGA9 ITGAV ITPKA ITPR1 IVNS1ABP JAG2 JARID2 KAT6B KCNAB1 KCNC4 KCNH2 KCNK1 KCNK3 KCNS3 KDELR1 KDM6B KHDRBS2 KIF18A KIF26A KIF3B KIF7 KLF15 KLHDC2 KLHL2 KMT2A KMT2C KPNA3 KPNA4 KPNB1 KRT12 LACTB2 LAMP1 LBR LCAT LCK LDB3 LENG8 LHX2 LIN28A LIN7C LINGO1 LIPE LLGL2 LMO1 LRIG1 LRIG3 LRP1 LRP1B LRP6 LRRC7 LRRN1 LRRTM3 LYPLA1 MAML1 MANEA MAP1LC3A MAPK10 MAPK3 MAPRE3 MARCHF9 MARK3 MAZ MBD6 MBNL1 MBTPS1 MCM2 MEF2C MEIS2 METAP1 METAP2 MGAT4B MLLT3 MMP16 MMP21 MPHOSPH10 MSH4 MSTN MTHFR MTMR4 MTREX MTUS2 MYCN MYF5 MYH10 MYL7 MYNN MYO5A MYOM2 NAA15 NAB2 NACC1 NAMPT NAP1L1 NBEA NCDN NCKAP1 NDST2 NDUFS2 NECAB3 NEFM NEMF NEUROD1 NFATC2IP NFIL3 NFYC NGFR NHLH2 NIPSNAP2 NKIRAS2 NKX3-1 NOAZFP NOS2 NPY NR2F2 NR6A1 NRBP1 NRGN NRIP3 NUDCD3 NUDT4 NUMBL NUP188 OAZ2 OGDH OLFM1 OLFM3 OSBPL3 OSBPL8 OTX2 OXSR1 P4HA2 PA2G4 PAK1 PALM PAM PARP16 PAX9 PCDH18 PCLAF PCMT1 PDCD10 PDGFC PDS5B PEX5 PFKFB3 PGAM2 PHACTR3 PHC3 PHF12 PHF19 PHOX2A PHYHIPL PI15 PIAS3 PIK3CB PIPOX PITX1 PITX2 PLAGL2 PLCB2 PLEKHA3 PLEKHA5 PLK2 PLK3 PNN POGZ POLK POLR3D POR POU2F3 PPARG PPFIA3 PPIF PPM1D PPM1G PPP1CB PPP1R26 PPP3CA PPP3CB PPP3CC PPP4R3A PPP5C PPP6C PRG4 PRKAG2 PRKCD PRMT1 PROK2 PRR12 PRRC2C PRRG2 PRRX2 PTBP1 PTBP2 PTBP3 PTHLH PTPN12 PTPN6 PUM1 QDPR RAB11A RAB14 RAB1A RAB35 RAB3A RAB5C RAC3 RAD54B RALGPS1 RANBP9 RAP1A RARA RASA3 RB1 RBBP6 RBM15 RBM5 RBMS1 RBPMS2 RELCH RER1 REV1 REV3L RFX4 RGS10 RGS3 RHOA RIMS4 RIN2 RIT1 RNF10 RNF103 RNF38 RNF44 RPL27A RPL35 RPS3 RSF1 RTN4 RUSC2 RYBP RYR1 SAR1B SAV1 SAXO6 SCP2 SCRN1 SCYL2 SDC3 SDC4 SDK1 SEC24B SEC24D SEMA4C SEMA6C SEMA6D SEMA7A SEPTIN8 SERPINE2 SERPINF2 SERTAD3 SEZ6L2 SGCE SH2D3C SH3BP4 SH3GL3 SHC1 SIGMAR1 SIK2 SIN3A SIPA1L2 SKI SLBP SLC12A5 SLC12A9 SLC13A4 SLC16A11 SLC16A3 SLC20A2 SLC22A17 SLC25A12 SLC25A26 SLC26A3 SLC2A1 SLC2A10 SLC2A4 SLC31A2 SLC34A1 SLC43A2 SLC4A2 SLC67A1 SLC6A9 SLC71A1 SLC7A10 SLC7A8 SLC7A9 SLCO4C1 SMAD1 SMAD6 SMARCA4 SMARCAD1 SMARCB1 SMOX SNAI1 SNAPC1 SNX14 SNX16 SNX25 SNX27 SOCS3 SOCS7 SOX9 SP2 SP3 SPATA2 SPI1 SPOCK3 SPRED1 SPRY1 SRSF1 SRSF5 SSH2 SSR1 ST18 STC2 STMN1 STRADB STRBP STX1A SUMO1 SURF4 SUZ12 SYNCRIP SYNPR SYT2 TAF15 TAF4 TAF5L TAGLN TAGLN2 TAL1 TAOK2 TARDBP TBC1D19 TBX2 TCF12 TDG TENT2 TFAP2A TGFB3 THAP11 TIA1 TLK1 TMEFF1 TMEM18 TMEM39B TMEM40 TMOD2 TNC TNFRSF1A TNPO2 TOGARAM1 TOPORS TOR1A TOR3A TP53 TP53BP1 TP53INP1 TPD52L2 TPM3 TRAK2 TRAM1 TRAPPC3 TRAPPC4 TRIB2 TRIM46 TRPC1 TRPC4AP TRPM7 TSNAX TSNAXIP1 TTC14 TTC7B TTF2 TTYH1 TTYH3 TXN UBAP1 UBE2D1 UBE2E3 UBE2L6 UBE2V1 UBTF UGDH UNC50 UNC5A UPF2 USH1G USP1 USP21 USP45 VAMP3 VANGL1 VAPB VASP VAT1 VCAM1 VCAN VHL VIM VPS54 VSIG2 VSNL1 VTI1B VTN WASF2 WASL WDR47 WDTC1 WIF1 WNK1 WRNIP1 XPO6 XRN2 YBX3 YEATS4 YWHAE YY1 ZBTB18 ZBTB49 ZDHHC5 ZEB2 ZFP36L1 ZFYVE16 ZMPSTE24 ZMYM4 ZMYND11 ZNF281 ZNF354B ZNF423 ZNF48 ZNF513 ZNF558 ZNF606 ZNF644 ZNF646 ZSWIM8
